Paper: PMC8292644
Gene lists read by software from the paper's tables and supplementary files (Rummagene). Names were converted to human gene symbols, whatever the organism studied; row order is not kept.

Column: fcvm-08-682357.nxml--mRNAs
Caption: in this review, many circRNAs serve as ceRNAs to mediate miRNA functions in CVDs (**Table 1**)  CircRNAs as ceRNAs in CVDsTGFβR2PAPP-AVCAM1α-SMAFASCIN, Yes1, and LoxTET2STIM1FOXO1Wnt3PAPPASYKMMP9SIRT1MTP18CDIP1PARP, SP1EMP1Arl2LATS1, LATS2CTGFGsk3βTGF-β1Col1a2, CTGFFoxO3a-SMA, COL1A1, COL3A1AZIN1, JNK1SFRP5ARCSrf, Ctgf, Adrb1, Adcy6Gata4 Gata4CASRGREM1 CKAP4LYPD3, GRIA4CCDC66TRAF3GDF11TIPARPHECTD1
Genes (21): ARC CASR CCDC66 CCN2 CDIP1 EMP1 FOXO1 GDF11 GREM1 HECTD1 MMP9 MTFP1 PAPPA SFRP5 SIRT1 STIM1 SYK TET2 TIPARP TRAF3 VCAM1
